Paper: PMC6964945
Source: Rummagene, which extracts columns of genes from supplementary tables. Genes are given as human symbols even where the study used another organism, and not in the table's order.

Column: cm9-132-3001-s001.xlsx-Supplementary_Table_1-Supplementary_Table_1_Germline_mutations_identified_by_whole_genome_sequencing
Caption: Supplemental Digital Content
Genes (617): ABCA8, ABCB8, ABCC2, ABHD11, ACAA1, ACAD9, ACSF2, ACSF3, ACTL8, ADAD2, ADAM22, ADAM32, ADAMTS9, ADAMTSL3, ADCY7, ADGB, ADGRA2, ADGRL2, ADI1, AHNAK, AHNAK2, AKAP13, AKNA, ALDH1A2, ALDH1L1, ALG8, ALPG, ANAPC10, ANGPTL7, ANKLE1, ANKRD36, ANKS6, ANTXRL, ANXA13, AOAH, APBA3, APBB3, APOB, AQP5, ARHGAP19, ARHGAP29, ARHGAP9, ARHGEF16, ARK2C, ARMC2, ARMC3, ARMH2, ARSD, ASAP1, ASXL1, ATG2A, ATP2A3, ATP8A2, ATXN3L, AZIN2, BAZ2B, BIRC3, BIVM-ERCC5, BLM, BLTP3B, BMS1, BOC, BPIFB4, BTBD16, C10orf120, C10orf88, C16orf96, C1orf167, C20orf141, C2CD2L, C2CD4D, C3orf80, C6, CACNA1H, CALML3, CAMLG, CAPN12, CARD11, CARMIL2, CASS4, CBLC, CCDC150, CCDC171, CCDC74B, CCL14, CCNF, CCPG1, CD200R1, CD46, CDC42BPG, CDH2, CDH23, CDK20, CDK3, CENPE, CENPH, CEP170, CEP250, CEP295, CFAP57, CFAP65, CFTR, CHD9, CHLSN, CHST14, CHTF18, CIMIP5, CLCA4, CNN2, CNNM2, CNTF, COL6A5, COL9A2, COQ8B, COX10, CPED1, CR1L, CRACR2A, CRB1, CRIP3, CROT, CTC1, CTRC, CTRL, CUL7, CUZD1, CX3CR1, CXCL17, CXorf58, CYP11B2, DAGLB, DAOA, DCDC1, DENND2A, DERL3, DGKG, DHX38, DISP2, DISP3, DLK2, DNAAF1, DNAH10, DNAH17, DNAH5, DNAH7, DNAH9, DNAI2, DNAJA3, DOCK9, DPP4, DRC1, DSCAML1, DUSP5, DYSF, EEF1E1, EFCAB5, EIF2AK4, EIF3B, ENTPD2, ENTPD3, ENTPD4, ENTR1, ENTREP3, EPHA10, EPPK1, ERC2, ESRRA, ETAA1, ETFB, EVPL, EXOSC10, EZR, FABP4, FAM184B, FAM194C, FANCM, FARP2, FBF1, FBLN2, FBXL19, FBXW10, FCRLB, FDX2, FETUB, FFAR3, FHAD1, FILIP1, FITM2, FNBP1, FNDC1, FPGT-TNNI3K, GADD45GIP1, GALNT1, GARIN4, GEM, GET4, GFM1, GHRH, GLYAT, GMNN, GNG8, GOLGA6L2, GOLGA7B, GPR179, GPRIN2, GRHL1, GRID2IP, GRIN3B, GXYLT1, GZMA, H1-6, HEATR1, HECTD1, HIRA, HK3, HNRNPCL1, HRH4, HSD11B2, HSPA6, HTR2B, IBTK, ICAM3, IFITM5, IFRD2, IGFN1, IGSF3, IKBIP, IL12RB1, IL6R, IQCF6, IQGAP2, IRAK2, IRX4, ITGB4, ITIH5, ITPRID2, IZUMO1R, JAG2, JMJD1C, JRK, KANK1, KAT2B, KATNBL1, KCNH5, KCNQ1, KDM5A, KDM5D, KHDRBS3, KIAA2013, KIF19, KIF1B, KIF26A, KIF3C, KMT2E, KRT4, KRT6C, KRTAP1-1, KRTAP10-10, KYAT3, L3MBTL3, LAMA1, LAMA2, LAMA3, LAMC1, LCMT2, LCP2, LEO1, LGALS12, LIFR, LIMK1, LMCD1, LOXHD1, LPO, LRCH3, LRGUK, LRP1, LRP1B, LRP2, LRP4, LRRC37B, LRRIQ1, LRRK2, LRTM3, LUZP1, LY75, LY9, LZIC, MAGEB10, MAN2B1, MAN2C1, MANBA, MAP1S, MAP3K9, MAP7, MAPKBP1, MAST2, MCCC1, MCM3, MEP1A, METTL17, MFAP3, MFSD12, MGA, MGAT3, MICAL2, MIEF2, MIIP, MIP, MIS18BP1, MMS19, MMS22L, MPDZ, MPI, MRPL21, MSLN, MTA3, MTFMT, MTR, MTRES1, MUC15, MUC16, MUC3A, MUC5B, MUC6, MYH13, MYH7B, MYMK, MYO1A, NAAA, NDUFS4, NEB, NECTIN4, NHSL3, NIBAN3, NICN1, NID2, NIPBL, NLRC3, NLRC4, NLRP11, NLRP5, NLRP7, NLRP8, NME4, NNT, NOMO2, NOS1AP, NOX5, NPAS1, NPFF, NT5C1B, NUTM1, OBSCN, OMA1, OR10A7, OR1A2, OR2M5, OR2T29, OR2T35, OR4D2, OR4M1, OR51A2, OR52B4, OR52B6, OR52N2, OR5D14, OR6N2, OR8B3, OR8B4, OVCH2, OXCT2, PABPC3, PADI6, PALM2AKAP2, PAPLN, PARP4, PCDHGA4, PCM1, PCNX2, PDE1A, PDE4DIP, PDE6A, PDE6C, PDLIM2, PDZRN4, PEAK1, PELI1, PEMT, PER1, PHKB, PHLPP1, PHYHD1, PIF1, PIGG, PILRB, PKD2, PKDREJ, PLAAT3, PLAU, PLD1, PLD4, PLEKHM3, PLG, PLIN2, PLIN4, PMEL, POLA1, POLD1, POLE, POPDC1, PPA2, PPARGC1B, PPFIA1, PPP1R9A, PPP6R2, PRAMEF1, PRAMEF12, PRAMEF2, PRH2, PROB1, PRODH2, PROX2, PRSS3, PTGER3, PTK2, PTPN13, PTPRQ, RABGAP1L, RADIL, RASGEF1B, RASSF8, RBM24, REEP6, RELN, REPIN1, RESF1, REV1, RGS12, RIF1, RIMS2, RIPK3, RIPOR3, RLN2, RNASEH2B, RNF126, RNF128, RNF152, RNF157, RNF17, RNF207, RP1L1, RRP1, RUNDC3A, RYR3, S1PR4, SACK1D, SACS, SAXO5, SCARA5, SCEL, SCGB2A2, SCN4A, SCNN1G, SCO2, SDK2, SEC16A, SEMA4B, SEMG1, SENP6, SERPINB13, SETX, SH3RF2, SH3TC1, SHCBP1L, SIRT6, SKIC3, SLAMF7, SLBP, SLC15A3, SLC22A10, SLC22A23, SLC25A5, SLC27A1, SLC27A3, SLC27A5, SLC39A4, SLC41A2, SLC6A5, SLC7A1, SLC7A2, SLC7A6, SLC8B1, SLCO1B1, SLF2, SMPD4, SMTN, SNAPC3, SNUPN, SORCS2, SORT1, SPARCL1, SPATA31C1, SPRED3, SPTB, SPTBN5, SRRM3, SSC4D, STIL, STK10, STK35, STRN4, SUCO, SYNPO2L, SYT16, SYT17, TAAR5, TACC2, TAFA4, TANGO6, TARM1, TAS2R10, TAS2R43, TATDN2, TBATA, TBC1D10A, TBC1D32, TBCC, TBCK, TBX10, TDRD1, TDRD6, TDRD9, TEAD2, TEKTIP1, TEX55, TGM5, THSD4, TIAM2, TIE1, TLN2, TM4SF20, TMC5, TMC8, TMEM176A, TMEM176B, TMEM51, TMEM63C, TMTC3, TNFRSF1B, TNFRSF6B, TNK2, TP53, TPCN2, TPR, TPSAB1, TPSD1, TPTE2, TRABD2A, TRDN, TRIM14, TRIM50, TRIOBP, TSNARE1, TSPOAP1, TTC16, TTC23, TTC34, TTC7A, TTI1, TVP23A, USH2A, USP20, UVSSA, VANGL1, VCAN, VEGFA, VPS16, WDFY3, WDR72, WDR76, WFIKKN1, WNK1, WNK2, WNT11, XDH, XIRP2, XRN2, ZC2HC1B, ZDHHC11, ZFHX2, ZFHX3, ZFP36L2, ZGRF1, ZKSCAN2, ZMYND8, ZNF138, ZNF141, ZNF280B, ZNF285, ZNF319, ZNF324B, ZNF329, ZNF417, ZNF442, ZNF497, ZNF536, ZNF541, ZNF551, ZNF556, ZNF576, ZNF611, ZNF692, ZNF776, ZNF83, ZSCAN18, ZZEF1, ZZZ3

Column: cm9-132-3001-s001.xlsx-Supplementary_Table_2-Unnamed_1
Caption: Supplemental Digital Content
Genes (9): CACNA1H, CUL7, HSD11B2, IL12RB1, LAMA2, LRP2, MUC3A, MUC5B, SACS
